Paper: PMC5418740
Gene lists read by software from the paper's tables and supplementary files (Rummagene). Names were converted to human gene symbols, whatever the organism studied; row order is not kept.

Column: ddw328.nxml--Gene_Repeat
Caption: Four genes, DMPK, FOXK1, KCNA7, and NCOR2, showed significant negative correlation with paternal age (**Table 1**)  Spearman correlation of paternal age with DNA methylation of sperm and foetal cord blood (of resulting children), respectively. P-values were corrected for multiple testing by the Benjamini and Hochberg method. Data are represented as mean ± standard deviation (SD) of percent methylation valuesDMPKDRD4FOXK1GET4KCNA7NCOR2NKX2PDE4CTNXBLINE1
Genes (8): FOXK1, PDE4C, TNXB, DMPK, KCNA7, DRD4, GET4, NCOR2
